Gene lists read by software from the paper's tables and supplementary files (Rummagene). Names were converted to human gene symbols, whatever the organism studied; row order is not kept.

Genes (93): GPR78, CRIP3, PHYHIP, SLC6A15, OSR2, HNF4A, FOXA1, RNASE1, STARD8, LMO3, CLDN18, KIRREL2, TBC1D9, IHH, PRDM1, SPRR3, DLC1, LRFN5, S100A14, ACE2, POU5F1B, CD74, NPAS3, RASSF6, UNC13C, IGDCC3, VGF, PRKG1, SLC1A6, DPYSL5, TNC, F10, SOBP, UNC93A, BTG2, ADGRF4, FBXL8, CYP2B6, NCAN, NGFR, LUM, MYL3, SCG3, UNC5A, GPR87, KDM6B, CACNB3, FABP6, SOAT1, NTRK3, EPSTI1, HSPA12B, KCNJ16, TSHZ3, RAB17, CARMIL3, LMCD1, TBX3, CDH12, ADAMTS8, P3H2, CPE, ECM2, SHH, MYL9, GATM, PLAC8, PTH1R, CAMKV, MSC, PRSS23, RIPOR3, HEY2, TFAP2C, INSYN1, NPPB, HP, KYNU, PALM3, BICC1, YPEL2, ATP13A4, SLC7A7, CACNA1A, AHNAK, IGFBP6, ACTA1, MYL4, MATCAP2, TMEM229A, PAH, CNNM1, S100A16
Column: 41598_2020_60466_MOESM8_ESM.xlsx-TableS8-Unnamed_1; 41598_2020_60466_MOESM8_ESM.xlsx-TableS8-Unnamed_6; 41598_2020_60466_MOESM8_ESM.xlsx-TableS8-Unnamed_7
Caption: hiPSCs had differentiated into each layer, as they could be lineage-specific genes (Supplementary Tables S6–**S8**)  Suppementary Table S8

Genes (77): MYH6, RCSD1, PKNOX2, OLFML1, LIX1, PLVAP, TBX18, APLN, PRRX1, COL5A1, PLAGL1, DGKI, PRTG, MYOZ2, NWD2, GDF6, TYRP1, SYT10, HOXB3, FOXF1, HOXB4, ZEB2, NXPH2, TFAP2A, SYNPO2L, KCTD12, TMEM88, RGL1, PRDM6, ITGA8, APLNR, LEF1, GRM8, BNC1, IGSF21, C7, MYLK3, PDE3A, CPED1, MAB21L2, TCIM, DSC3, UNC5C, NID2, FRMD4B, CCDC183, PYGO1, ARHGAP6, MYBPC3, AQP1, DDR2, HAND2, ATCAY, SVEP1, TRIM55, LGI1, ANGPTL2, TNNI1, WT1, RSPO4, ENPEP, PCDH8, HSPB7, ASXL3, HAND1, FIBIN, CRB2, MAP1A, RIMKLA, POPDC2, LRRC32, TNNT2, DNAH2, PCSK1, COL6A6, RTL5, RSPO3
Column: 41598_2020_60466_MOESM7_ESM.xlsx-TableS7-Unnamed_1; 41598_2020_60466_MOESM7_ESM.xlsx-TableS7-Unnamed_6; 41598_2020_60466_MOESM7_ESM.xlsx-TableS7-Unnamed_7
Caption: Suppementary Table S7

Genes (95): CLEC18A, CFAP45, PYCARD, DNAH7, TLE2, F2RL1, TBR1, KLHDC8A, CYP2S1, CDH3, WNT2B, GALNT6, NPR1, FUT1, CELF3, STMN4, SLC22A3, ST18, LMX1A, EPHA1, RAB25, EMX2, TMEM125, SYT5, DCC, SULF1, PAX3, GRID2, JADE2, SIX1, WNT7B, CYP26B1, AP1M2, PRR15, NEUROG1, COL8A1, PRSS33, TRH, EMX1, EPCAM, WNT7A, CDC20B, NEUROD4, ARMH1, ESRP2, FEZF2, PRDM16, FAM181A, F11, TC2N, CDH20, TMPRSS2, SLC7A2, CREB5, CFAP74, CCNO, AKAP6, UNCX, ESRP1, AMBN, CDCP1, SLC30A3, HES5, FOXA3, NSG2, RGL3, CA10, SPINT1, PLPP2, CSDC2, DMRT3, ZFHX4, HTATIP2, GRB7, PRSS8, UNC80, BARHL2, CDH1, FBP1, ELAVL4, DCLK2, SLC35F2, KIAA0040, MIXL1, FERMT1, C6orf132, NHLH1, FOXG1, TAL1, ZFP42, DNAI1, DMRTA2, HYDIN, NLRP12, MAP6
Column: 41598_2020_60466_MOESM6_ESM.xlsx-TableS6-Unnamed_1; 41598_2020_60466_MOESM6_ESM.xlsx-TableS6-Unnamed_6; 41598_2020_60466_MOESM6_ESM.xlsx-TableS6-Unnamed_7
Caption: hiPSCs had differentiated into each layer, as they could be lineage-specific genes (Supplementary Tables **S6**)  Suppementary Table S6

Genes (138): COL17A1, MESP1, ANKRD34A, CHRM5, ST8SIA4, FGF1, CXorf49B, POF1B, ABCC3, NECTIN4, FOXC2, MAP2, LRRN3, CXorf49, APOL1, NR0B1, IL18, APCDD1, IGFL2, WDR38, APOL3, NCF1, PAX3, KRT16, OR2A14, IGFBP6, ERAP2, ALLC, FOXL1, SUN3, MAL, CST1, WFIKKN2, IFIT2, C6orf15, SULF1, TMPRSS3, BIRC3, CD79A, PSORS1C1, CMPK2, HSPB9, PRSS2, MUCL3, ASB5, GRIK2, S100Z, GPBAR1, PAX8, PTRH1, WNT3A, SHH, DKK4, CXCL11, MSLN, MS4A15, LYZ, IL37, HYAL4, RTL9, RANBP3L, IFNL3, FOXP2, APOL6, EHF, CST4, ANO3, GLRA1, FOXA2, SLC9A9, GAD1, PLXNB3, OAS1, CCL5, ACOT12, CSMD1, SCEL, MC5R, CX3CL1, SAMD9, GJB2, TRIM29, KCNMB1, OVCH2, TCN1, POU3F2, GREM1, TNFRSF11B, MCHR1, MATN1, CYP1B1, TNF, IFNL1, PDCD1, KCNJ15, OMG, NANOS3, KLK11, CALHM5, CXCL8, PPBP, FFAR4, OVCH1, PHACTR3, EDAR, CD177, SAA2, CXCL10, WIF1, SLAMF7, RXRG, LDHAL6B, SNTN, CEACAM1, IFI6, KRT81, CCR7, VSTM2L, GJB6, PDZK1IP1, ZNF536, OASL, SYNGR4, TLR4, CRACDL, HRH1, LPAR5, IFNL2, IFIT3, BCHE, LAMB3, TFF3, TMEM217, RSAD2, CXCR2, GRAP2, PTX3, MAB21L4
Column: 41598_2020_60466_MOESM9_ESM.xlsx-TableS9-Unnamed_2
Caption: most significantly enriched terms (p-value < 0.05) are presented in Fig. 5 (Supplementary Table **S9**)  Suppementary Table S9

Genes (63): TFF3, ALB, LRRC19, SPMIP11, ANXA13, C6, FAM170A, ARHGEF38, PALMD, HSPA6, SPINK13, TUBA3E, SERPINA3, HAMP, LCT, IL1R2, TMEM176A, CFI, LBP, CPA2, GGTLC2, CLDN2, BCL2A1, LOC124900286, SPINK1, AKR1C1, IL1B, MUC13, ACSM2B, CIB4, MAP1LC3BP1, IL5, CST2, GPR34, TSPAN8, HRCT1, GABRB1, SQOR, PRSS3, MMP7, A2M, SCGN, C4BPA, CDH17, CXCL2, CCDC198, SHH, HGD, ADAM29, ALOX5AP, NR0B2, RTP3, TMEM52B, ACSM2A, SAA2, CD36, C9, DUOXA1, BFSP2, S100P, TSPAN1, RAB27B, CCDC158
Column: 41598_2020_60466_MOESM10_ESM.xlsx-TableS10-Unnamed_6
Caption: in neuronal cells, cardiomyocytes, and hepatocyte-like cells, respectively (Supplementary Fig. S6 and Supplementary Table **S10**)  Suppementary Table S10

Genes (67): C4BPA, AKR1C1, HRCT1, ANXA13, DUOXA1, GABRB1, HAMP, NPIPB7, LBP, SAA2, GPR34, ALB, BFSP2, BCL2A1, IL1R2, LRRC19, CLDN2, PRSS3, SCGN, TSPAN8, SPINK1, IL5, C6, CDH17, SPMIP11, CD36, RTP3, ALOX5AP, SQOR, TMEM176A, MUC13, EGFL8, HGD, HP, CIB4, ACSM2B, ACSM2A, IL1B, CXCL2, RAB27B, CPA2, GGTLC2, SERPINA3, CST2, MAP1LC3BP1, MMP7, S100P, A2M, TUBA3E, SPINK13, CFI, PALMD, ADAM29, SHH, TMEM52B, C9, ARHGEF38, LCT, TAPBP, CCDC158, TSPAN1, HSPA6, FAM170A, CCDC198, NR0B2, ERLN, TFF3
Column: 41598_2020_60466_MOESM10_ESM.xlsx-TableS10-Unnamed_7
Caption: in neuronal cells, cardiomyocytes, and hepatocyte-like cells, respectively (Supplementary Fig. S6 and Supplementary Table **S10**)  Suppementary Table S10

Genes (72): CYP2F1, CALHM1, BHLHA9, HLA-DOA, LCK, MT1G, LOXHD1, NKX1-2, TCL1A, C13orf42, TMPRSS3, KLK1, DMRTB1, CTCFL, TDRD1, RETNLB, CCDC185, PF4, POU5F1B, DPEP3, OR10G9, MT1A, CCDC92B, FAM124B, WFDC10A, CHST4, SPDYC, C4orf51, LENG8, OR52A1, SCNN1G, LCP2, PRR35, SEMG1, NANOG, HHLA1, POU5F1, PRDM14, PRAC2, CYP2A13, PRAC1, KRTAP10-12, CDX4, REDIC1, FGF19, UTF1, NLRP12, MT1M, MT1H, SOX14, DHX58, IL20RA, KCNK17, SCGB3A2, CRYBB1, CR1L, HOXB1, NLRP10, EPPIN, UCMA, WFDC8, MICB, PTCRA, MAGEC1, CNMD, FGF20, TMPRSS4, CD19, WFDC6, SCNN1B, TRPM1, CD86
Column: 41598_2020_60466_MOESM10_ESM.xlsx-TableS10-Unnamed_10
Caption: in neuronal cells, cardiomyocytes, and hepatocyte-like cells, respectively (Supplementary Fig. S6 and Supplementary Table **S10**)  Suppementary Table S10

Paper: PMC7054319
